Gene lists read by software from the paper's tables and supplementary files (Rummagene). Names were converted to human gene symbols, whatever the organism studied; row order is not kept.

Genes (31): AGR2, ANKRD36C, APLP2, CD151, CD24, CD74, CHCHD2, CXCL14, CYB5A, DSP, EPCAM, FOLR1, FXYD3, IFI27, KRT18, KRT19, KRT7, KRT8, MARCKSL1, MGST1, MUC1, NAPSA, OCIAD2, PRDX5, S100A10, S100A14, S100A8, SPINT2, TACSTD2, WFDC2, ZFP36L1
Column: 12672_2024_1306_MOESM3_ESM.xlsx-Table_S2-Table_S2_Forty-two_metastasis_driver_genes_of_LUAD

Paper: PMC11450129
